Gene lists read by software from the paper's tables and supplementary files (Rummagene). Names were converted to human gene symbols, whatever the organism studied; row order is not kept.

Genes (8): GUCY1B1, PALLD, SYT11, NIBAN1, CCDC69, PLEKHO1, CLMP, FAM110B
Column: 12967_2020_2491_MOESM5_ESM.docx-0-Gene
Caption: GS values and MM values of 8 hub genes were shown in Additional file **5**  Additional file 5: Table S2 The GS and MM values of hub genes

Genes (212): MEIS1, WSCD2, FBXO32, FXYD6, ANGPTL1, MORN5, GPRASP1, CHRDL1, TLL1, SYNM, STON1, RNF180, HSPB6, RHOJ, MYCT1, ZFHX4, TNS1, ARHGEF25, ASB2, PYGM, ATP1A2, VSTM4, PKD2, AMOTL1, ITGA7, FBXL22, MRGPRF, ATP2B4, CASQ1, PRIMA1, CAVIN2, ABCC9, PCP4L1, ITGB3, DDR2, PHYHIP, PPP1R12B, MASP1, TCF4, DACT3, SGCD, CSRP1, HSPB8, LMOD1, PEG3, DAAM2, BNC2, MAP1B, FLNC, PTPRM, TRPC4, FERMT2, ANK2, SPART, THSD7A, TEK, PLP1, GUCY1B1, KCNMB1, FRRS1L, MFAP4, C1R, ECRG4, TPM2, GJC1, JAM2, METTL24, STUM, RBMS3, MYOM1, CHRDL2, MYH11, FILIP1L, SYPL2, SCN7A, JPH2, FAM110B, RBPMS2, ZDHHC15, MAP1A, NEGR1, HSPB7, ACTG2, RUNX1T1, GLI3, MAP6, LDB3, AGTR1, LONRF2, FGF7, CSDC2, CHRM2, NAP1L3, RGMA, SLC2A4, ZNF521, JAZF1, OR51E2, ELOVL4, ZNF667, SCRG1, CNN1, TAGLN, GNAO1, SYNPO2, SGCA, KCNAB1, GAS7, S1PR1, CLIP3, SMYD1, EPHA6, DNAAF9, GREM2, CLMP, DOK6, MSRB3, MYOCD, CALD1, SHE, PDE2A, MYL9, KANK2, RNF150, CASQ2, SPEG, SHISAL1, CHRNA3, ADAMTSL3, LAYN, ZEB1, CPEB1, CAND2, POPDC1, FHL1, FILIP1, SORBS1, IRAG1, SLIT2, SYNC, SORCS1, DNAJB5, HSD17B6, HAND2, A2M, CYYR1, MYLK, MAMDC2, DPYSL3, TSHZ3, NIBAN1, GDF5, C8orf88, PRDM6, PDLIM3, DIXDC1, REEP2, MPDZ, CCDC69, SYT11, TACR2, TMEM200B, C14orf132, C1QTNF7, JCAD, BOC, PGR, LDB2, ADAMTS8, C1S, SVIL, DES, FLRT2, NCAM2, TCEAL2, PGM5, CCBE1, AKT3, ENOX1, NOVA1, EMCN, LRCH2, MYOC, ACKR1, GREM1, PREX2, NEXN, ACTA2, CACNA2D1, SPARCL1, RASL12, CNTNAP1, MAB21L2, RBFOX3, NECAB1, JAM3, POPDC2, DZIP1, FBXL7, PDZRN4, GUCY1A1, PSD, KCNMA1, DPP6, AOC3, PLA2G5, PLN, PALLD, GPM6A, FEZ1, CFL2, PABPC5
Column: 12967_2020_2491_MOESM4_ESM.docx-0-Genes_in_the_brown_module
Caption: brown module was the most correlated module of immunity (r = 0.18, P = 1e-0**4**)  Additional file 4: Table S1 The list of genes in the brown module

Paper: PMC7456375
